Paper: PMC4963809
Source: Rummagene, which extracts columns of genes from supplementary tables. Genes are given as human symbols even where the study used another organism, and not in the table's order.

Column: cancers-08-00067.nxml--Gene
Caption: expressed genes of Wnt signalling pathway found in meningiomas is shown in the following **Table 2**  Differentially expressed genes of Wnt signalling pathway found in meningiomasFZD2FZD7CSNK1A1APCAXIN1CTNNB1PPP2CATCF3CCND1ENC1FRZB (SFRP3)SFRP1upregulationCDH1NDRG2CDK5R1
Genes (14): ENC1, AXIN1, CTNNB1, CDK5R1, TCF3, FZD7, FZD2, CDH1, PPP2CA, APC, CCND1, SFRP1, CSNK1A1, NDRG2
